Gene lists read by software from the paper's tables and supplementary files (Rummagene). Names were converted to human gene symbols, whatever the organism studied; row order is not kept.

Genes (117): AKT1, AKT2, AKT3, ATG10, ATG12, ATG14, ATG16L1, ATG16L2, ATG2A, ATG2B, ATG3, ATG4A, ATG4C, ATG5, ATG9B, BAD, BCL2, BCL2L1, BECN1, BECN2, BIRC6, BNIP3, CALCOCO2, CAMKK2, DAPK1, DAPK2, DAPK3, EIF2AK3, EIF2AK4, EIF2S1, GABARAPL1, GABARAPL2, GORASP2, HIF1A, HMGB1, IGBP1, IGF1R, IRS1, IRS2, IRS4, ITPR1, KRAS, LAMP2, MAP1LC3A, MAP1LC3B, MAP2K1, MAP3K7, MAPK1, MAPK10, MAPK8, MAPK9, MLST8, MRAS, MTMR14, MTMR3, MTMR4, MTOR, NBR1, NRAS, NRBF2, OPTN, PIK3C3, PIK3CA, PIK3CD, PIK3R1, PIK3R2, PIK3R3, PIK3R4, PPP2CA, PPP2CB, PRKAA1, PRKAA2, PRKACB, PRKACG, PRKCQ, PTEN, RAB1A, RAB39B, RAB8A, RAF1, RB1CC1, RPS27A, RPS6KB1, RRAGA, RRAGC, RRAGD, RRAS, RRAS2, RUBCN, SH3GLB1, SMCR8, SNAP29, STX17, STX7, SUPT20H, TANK, TAX1BP1, TBK1, TP53INP2, TRAF6, TSC1, TSC2, UBA52, UBC, ULK1, ULK2, VAMP8, VMP1, VPS11, VPS33A, VPS39, VPS41, WDFY3, WDR41, WDR45B, WIPI1, YKT6
Column: 41467_2025_68272_MOESM19_ESM.xlsx-Sup-Fig-10a-Unnamed_0

Paper: PMC12894905
